Paper: PMC9509640 (part 2 of 2)
Source: Rummagene, which extracts columns of genes from supplementary tables. Genes are given as human symbols even where the study used another organism, and not in the table's order.

Column: 13058_2022_1540_MOESM3_ESM.xlsx-6F-Unnamed_7
Caption: SVs, we also identified copy number alterations in these cell line models (Additional file **3**)  Additional file 3: Table S6. List of copy number alterations identified in the cell line models
Genes (20): SPARC, ARHGAP26, PCDHGA1, PRELID1, TENM2, MAML1, CTNNA1, SNCAIP, LRP1B, NPM1, FLT4, IRF1, GABRA6, FGFR4, AFF4, WWOX, ITK, RAD50, IL3, MAPK9

Column: 13058_2022_1540_MOESM5_ESM.xlsx-SuppTableS9-Unnamed_1
Caption: least 90 × coverage (blood samples were sequenced at 30 × coverage) (Additional file **5**)  Additional file 5: Table S8. Summary of sequencing depth for PDXs. Table S9: List of mutations identified and validated in breast cancer PDXs. Table S10: Weights of mutational signatures identified from DeconstructSigs for each of the PDX models
Genes (9): SETD2, TP53, BRCA2, RB1, BRCA1, KMT2D, RNF43, PTEN, MSH6

Column: 13058_2022_1540_MOESM8_ESM.xlsx-PDX_amp_common_genes-Unnamed_1
Caption: Using a stringent cutoff [1**8**]  Additional file 8: Table S13. List of genes with common copy number alterations in the PDXs
Genes (66): SLC45A4, RIMS2, RAD21, LRP12, DPYS, CHMP4C, NUDCD1, ZBTB10, TSPYL5, DCAF13, PAG1, CPQ, EXT1, AARD, MRPS28, IMPA1, SLC25A32, CTHRC1, PEX2, ANKRD46, SYBU, TRPS1, EMC2, PKIA, CSMD3, HEY1, NCALD, EBAG9, MED30, DCSTAMP, ZFHX4, FABP4, TRHR, KCNB2, TPD52, PMP2, POU5F1B, TERF1, SLC10A5, SPAG1, UTP23, MYC, ZNF704, ZC2HC1A, IL7, TMEM74, PABPC1, MTDH, ZNF706, SLC30A8, RSPO2, FABP9, UBR5, GRHL2, KCNV1, YWHAZ, EIF3H, STMN2, RRM2B, PTK2, SDC2, FBXO43, PKHD1L1, FABP5, RGS22, POLR2K

Column: 13058_2022_1540_MOESM8_ESM.xlsx-PDX_del_common_genes-del_genes_sorted
Caption: Using a stringent cutoff [1**8**]  Additional file 8: Table S13. List of genes with common copy number alterations in the PDXs
Genes (41): VPS4B, NARS1, ZNF532, ATP8B1, KDSR, HTR3B, PHLPP1, SERPINB12, CSMD1, HTR3A, ALPK2, SEC11C, CPLX4, KLLN, SERPINB5, PIGN, FECH, LMAN1, ZW10, SERPINB4, ATAD1, SERPINB3, ZCCHC2, AFDN, DIS3L2, MALT1, CDH20, RAX, NEDD4L, ONECUT2, GRP, BCL2, CLDN25, ZBTB16, NNMT, TMPRSS5, SERPINB13, TNFRSF11A, USP28, RELCH, PTEN

Column: 13058_2022_1540_MOESM7_ESM.xlsx-12B-Unnamed_6
Caption: variants for each of the PDXs (Additional file 6: Table S11 and Additional file **7**)  Additional file 7: Table S12. List of structural variants identified in the PDXs
Genes (102): SNU13, ARPC5, EIF4G3, CDC5L, KIAA0825, TRIP12, JUP, PPID, MATN2, PSMB3, EIF1AY, TMED2, FUNDC2, PCSK5, ACP1, SGCD, GRK6, ORC5, RASGEF1C, PHGDH, ZP1, YWHAZ, AMD1, MT-ND6, NLK, FBLN7, CNOT3, CRADD, SLC41A2, CARNMT1, PPP2R2B, CUEDC1, HSDL2, TRPS1, MGAT4C, ELOVL7, ARHGAP15, RHBDD2, WDR47, DOCK2, TCF4, HMGB1, VDAC3, NMUR2, COL23A1, RB1CC1, AP2M1, ZNF385B, PJA2, MAPT, N4BP2L2, MAOB, ZNF627, RNF19A, AKT3, MYL6, LIPA, RAPGEF2, HNRNPA2B1, NKAPD1, NME7, ZBTB8A, TRIQK, NUDT5, ATP8B4, TLN2, ACTR3, CWC22, PCMTD1, SMARCA5, EIF4A3, PTGES3, UNC5A, ATP9A, TRA2B, RBFOX1, RBBP6, NPAS3, SPIN1, GRIN2A, DCC, SALL1, MALRD1, GIGYF1, DLG2, ZNF559, UIMC1, KCNQ5, GAPDH, FBXL7, XPC, CHTOP, MAP2K4, HEPH, ITK, MT-CO3, MATR3, U2AF2, GABRG2, PPP2R5A, FNBP4, SLCO1A2

Column: 13058_2022_1540_MOESM7_ESM.xlsx-12D-Unnamed_6
Caption: variants for each of the PDXs (Additional file 6: Table S11 and Additional file **7**)  Additional file 7: Table S12. List of structural variants identified in the PDXs
Genes (338): GPBP1L1, NAALADL2, EIF4A2, ARPC5, MYL6, BARX2, SLC25A21, HSP90AA1, PDLIM5, EEF2, UBE2D3, OSTM1, ERLIN2, ZNF521, ITPR1, PELI3, UNC5D, UACA, ZNF605, ZMAT4, CEP95, TRA2B, ARPC1B, HPRT1, TTC9, SELENOT, F9, USP32, RPL22L1, FASN, SCML4, LHFPL2, PROZ, ESCO1, EIF5, GRB2, TAFA1, FBL, AMD1, INPP5B, PPID, NKAIN2, ZC3H14, LZTFL1, CHTOP, SYN2, MATR3, SHANK2, TM9SF4, PPM1A, SMC1B, LARGE1, AKAP7, SPESP1, ART3, NCOA2, PABIR3, USP28, VBP1, NOL4L, GC, MGAT4C, DLG2, THEMIS, SNIP1, UBE2D2, MEAF6, EPC2, MAP1A, MAOB, ZMYM2, JAK2, U2AF2, TMEM39B, SALL1, PKHD1, DPH6, GCC2, TTLL5, WTAP, ACBD6, VDAC3, TK1, SAMD4B, ACP1, N4BP2L2, SNX4, SAV1, TXNDC9, TTC28, GPI, C8B, SELENOK, ARFGEF2, CNOT3, PLEKHG4B, PAPOLA, SRSF7, ZMYND11, FRMD6, COL4A1, ELL2, DMD, WWOX, SLC9A6, NET1, RAB7A, CDC42SE1, TADA3, MYO16, CBL, RBBP5, NME7, CORIN, RBP5, FHOD3, DHCR24, SLC45A4, PTCH1, CDC42SE2, CDYL, CTNNA2, HECTD4, FBLN5, XPC, SRSF3, RRM2B, MTCH2, KPNA2, CCDC171, HBP1, RPRD2, LRCH2, CHL1, ZNF280B, NR3C1, MDGA2, ZNF148, TTC5, ABCB7, TRAPPC8, PPP2R5A, ZMYND8, MAP4K4, LPP, SUGCT, KAT2B, CD163L1, ZBTB18, SPTBN4, UBE2H, PHF20, STAT2, PTBP3, HIVEP1, ANKRD17, GSK3A, PTPRD, SNU13, PSMB5, HS6ST3, ALPL, ELOVL7, SMARCA5, SUMF1, FBXO45, CSMD3, GTF2IRD1, ACVR2B, ETV5, TECPR2, RTTN, NIPBL, PARL, RAPGEF2, SUSD6, TRIM9, APBA1, ANKRD10, HMGA2, KTN1, PHYH, ING3, GPS1, TMEM63C, EVL, THSD7A, TMPRSS15, ZNF280C, AUTS2, IMMP2L, HORMAD1, WDR53, SMC5, AHSA1, PRKN, ATN1, RB1CC1, BLOC1S2, GNG2, UBE2E1, AP2M1, SLC25A5, CPED1, UBAP2L, XYLB, LRP3, HMGB1, TRANK1, KIAA0825, PLAC1, TRDN, G3BP2, OR4D9, SEMA6D, FHIT, C7, BEND3, NUFIP2, CRB1, MT-CO1, GAPDH, ARCN1, SYT10, CMPK1, DNM1L, TPD52L1, PKIB, PDE7B, GLRA1, ALDH8A1, HS6ST2, OTUD7B, MYBPC2, MT-CO3, DNAJA1, MCF2L2, AMMECR1, CYP27C1, GABRA4, PTPRM, CHD6, LIPA, MGAT4A, STX7, MICAL2, ATG5, RAB6A, CADPS, ARHGAP15, ERBB4, BLVRA, UBALD2, GPHN, HMGB2, MTMR2, BRMS1L, AKT2, GTF2A1, MLLT10, VPS45, GPC6, KPNA5, RHBDD2, LTAP1, VGLL4, EIF3H, MFHAS1, SEC61G, ELF1, GRID1, BRF1, EIF1AY, SENP2, PRR14L, ZNF385B, TEC, JUP, YIPF5, MYO7A, IL5RA, WWP1, PPP4R3A, LGALSL, CCNYL1, PJA2, FUNDC2, SLC10A7, MTDH, SLC25A13, ZBTB8A, CFAP299, RALYL, SAMD3, NTRK3, NTSR1, CSMD1, CWC22, EIF2S1, WDR62, ORAI2, MT-ND6, SNRPA, PASD1, SLC39A1, CNTN4, RBM6, MYH9, L2HGDH, OR6C3, TXK, WDR20, PTGES3, MAGI2, PCLO, DPP6, EMC2, CCT3, ST3GAL1, POLR2H, AKT3, NRG1, PDSS2, HADHB, ERGIC2, RBBP6, EIF4A3, PSMA3, ZNF536, GTF2E1, SETD3, LARP1, SEC63, ZIC5, SEMA3D, PDE10A, AHI1, RNF19A

Column: 13058_2022_1540_MOESM7_ESM.xlsx-12F-Unnamed_6
Caption: variants for each of the PDXs (Additional file 6: Table S11 and Additional file **7**)  Additional file 7: Table S12. List of structural variants identified in the PDXs
Genes (148): COLEC12, PASD1, TXNDC9, MGAT4C, TADA3, ANXA4, ADAMTS12, TRHR, PDE3A, FRMD1, EMC2, ADGRB3, RBM28, UBE2V2, CAP2, PTPRM, GTF2A1, RPL22L1, ELOVL7, ETFA, XPO6, ADCK5, LIPA, BLOC1S2, PICALM, JUP, CAPRIN1, ORC5, SYN1, HBP1, TLE4, PJA2, ADAM23, CADM2, CENPP, SNU13, WWP1, PPP2R5A, UBE2E1, RSPO1, ARHGAP15, CPNE8, ZBTB18, SYT14, RB1CC1, JAK2, GPI, EIF4A3, WDR53, CDC5L, AMMECR1L, ERN1, ZC3H14, LINGO2, ANKRD17, HNRNPF, LEMD2, PRRC2C, BCL7C, STK38L, NR3C1, ARCN1, ARPC1B, H2BC11, NCKAP5, SALL1, SLC25A36, ATF1, EIF2S1, CACNA1C, HMGB1, DERL2, APP, ZNF385B, TSPEAR, YTHDF2, FAM135B, LSAMP, FBXO45, CTDSPL2, MTMR2, VDAC3, RIMS2, FOXN3, PPM1B, TMEM143, DPP6, CCNI, MT-ND6, RNF19A, UBE2D3, FBL, NME7, KCNH5, AKT2, CAPZA2, RAPGEF2, N4BP2L2, PCMTD1, PLCG2, MAP3K7, AP2M1, MYL6, ARHGAP26, ZHX2, KARS1, RGMA, TEX2, ATG16L1, TRA2B, FUNDC2, ENO1, NR1D2, HEPH, FAM43A, TMSB15B, SRSF7, FAM76A, DNAJB9, CTNNA2, FUS, MAGI3, MAP2, AKT3, NAALADL2, EIF1AY, CRNKL1, NCK1, ODC1, GAPDH, PATJ, CYP27C1, ZBTB8A, HNRNPA2B1, DLG2, CNTNAP2, LRFN2, SETD3, AMD1, KIAA0825, ACP1, WTAP, UBAP2L, NCK2, KYNU, CDK14, XPC, RYR3

Column: 13058_2022_1540_MOESM2_ESM.xlsx-SuppTableS2-Table_S2_List_of_the_635_additional_missense_mutations_in_MCF7_compared_to_Ben-David_et_al
Caption: According to a PubMed search, the top six studied BCCLs are MCF7, MDAMB**2**  Additional file 2: Table S1. Summary of total number of variants in difference cell line models and PDXs from whole genome sequencing. Table S2. List of the 635 additional missense mutations in MCF7 compared to Ben-David et al. Table S3. The complete list of variants in the non-coding regions in these cell lines models. Table S4. Weights of mutational signatures identified from DeconstructSigs for each of the cell lines. Table S5. List of structural variants identified in the cell line models
Genes (450): NEBL, BCR, GIMAP7, KLHDC8A, NPIPB6, NBPF1, CYP11B2, MUC2, TCAF2, CBX8, ZSCAN10, CADM4, DCHS2, LCN8, LCMT2, SCARB1, LIAS, MUC16, RFC1, BRS3, PRR21, ZXDC, ZDHHC13, PTPRM, PTPN3, PAK6, SCGB1C1, NUCB1, MBD3L2, MTFMT, RGPD4, MAST4, HOXA4, DNHD1, OR4C5, GOLGA8A, PCNX1, IGFN1, FRMPD2, POTEI, AHNAK, NUTM2F, LRRC37A2, GGT5, RACGAP1, CERCAM, C2CD3, LONRF2, MUC5B, TRIM4, MRPL20, PLK2, RFPL4AL1, COL15A1, EML6, OPRM1, PIK3CA, ONECUT1, FCGBP, NMRK2, PGBD5, CDK5RAP3, HIC1, AOC1, ZNF619, AKAP6, CEL, MAP2K3, POU2F3, PLPP4, PPP6R2, ZNF292, PPIAL4G, DEFB107A, ATP6V0A2, TYK2, LRRC37A3, COL14A1, ACAN, CD244, PTPRQ, BTBD6, ZNF610, PRX, RAPGEF4, FOXD4, DEGS1, ROS1, OR4C3, EIPR1, ZNF737, IBA57, PKP2, KLF14, USP17L2, SERPINA7, PEX14, AHDC1, ZNF862, S100A10, HOXC11, MT-ND2, SPHKAP, ZNF717, TPSAB1, PRR3, DIAPH3, OIP5, MAP3K13, MRAS, CMAS, SCRIB, GOLGA8Q, CGB2, PI4KA, PRRC2C, GOLGA8R, DLEU7, PIK3AP1, MIA3, ZNF572, RGMB, ZNF649, COL2A1, ERBB4, ACACB, VWDE, IGSF22, MUC20, NT5C1A, DENND1C, HVCN1, ANKRD20A1, ZNF226, POTEG, RBMX, DPYSL3, RGPD8, POLR2J3, LOC102724197, MYBPC1, ASB10, BEST3, EXD1, SHROOM2, PROX1, ANKFN1, ZNF440, FRRS1L, CEP89, SRA1, RBMXL1, SLC26A8, GSPT1, ZNF469, PLD1, ZDHHC11B, KCNQ2, FAM186B, DDX10, PDE4DIP, TBC1D9B, CRB2, NELL1, FAHD2B, ZBED3, TM9SF3, MT-CO3, CPSF1, OR1D5, RIMKLB, HYDIN, NKX2-2, NBPF10, PRUNE2, TBC1D3B, GPT, NIPSNAP3B, EXOSC3, FAM86B1, KANSL1L, NIBAN3, HSPA1A, TMCC3, RASA4, SDHB, LGALS9C, FBXL16, HTATIP2, BMP2K, UROC1, SLC6A5, TDRD7, FAAP20, KRTAP9-8, MACF1, PRAMEF13, KPNA1, PDZD9, GTF2IRD2, ANKRD36C, PPL, PIK3R2, HES5, SPATA31A3, CSDC2, CACNA1B, KDM4E, SIGLEC8, SLC9B1, PPP1R26, FERRY3, SLITRK6, FAM131A, PRMT9, EVC, DNM2, WRNIP1, SACK1G, ADD1, TYR, WFIKKN1, KCNJ14, KIR3DL3, PHC1, RASA4B, SLC5A1, FRS3, AGBL1, ENOX1, BCORL1, SGSH, PPP1CB, TBX2, PRDM15, ERMARD, KCNJ12, DDB1, ADGRA3, IRS1, RGL1, OTOA, UBA3, RBFOX2, FAM222B, SPAG11A, CDK5RAP1, ZNF300, TRIM74, PRAMEF1, CCDC73, ACYP2, HRNR, SCEL, ERI2, ACTG2, RGPD2, SLC25A29, GOLGA6L2, OBSCN, PPP1R14D, GTF3C3, LUZP4, TMEM121B, SVEP1, PTGER2, CASKIN1, HLA-A, TBC1D3, RNF39, NLGN1, ADGRV1, MUC4, MUC3A, MMP17, MYO3A, IGFBP2, NR2F6, ALDH8A1, TTLL12, NUTM2A, NMBR, SIPA1L1, TRIM13, NPIPA5, SERPINH1, KIF2B, KCNH7, GOLGA8H, TMED10, TBC1D2B, MUC6, SKOR1, PCDHA12, AFF3, NUTM2B, POM121C, OR4F5, MUC12, TRPM2, CYP2A7, GOLGA6B, NCEH1, FMNL2, OR2T27, PCSK5, UTRN, CNNM3, UGT3A2, OR9G1, EPPK1, ZNF488, ROBO2, DCAF8L1, UGT1A7, IGFL4, FAM86B2, OR2T34, DHX30, LILRB3, POTEF, ZNF628, LMNTD2, ARSF, DLG2, LRRC4B, KRTAP5-10, DMTF1, STK31, PRODH, OR2T33, NBPF11, ZFAND1, CFC1, SPDYE2B, TDRD15, ANKRD36, ATP10A, RGS6, ESR2, FAM181B, UNK, KIR3DL2, VKORC1, GJA1, AMHR2, KRT2, SSC4D, NUTM2D, ASIC4, FSIP2, FOXD4L5, MT-ATP6, RBFOX3, HACL2, ATP10D, MAGEL2, SUSD2, KDM3A, MYH8, ATG2A, VPS18, FUZ, POTEJ, NBPF15, GPX1, HEPHL1, GPR68, SH2D4A, ZNF677, PPP4R4, MDN1, RIMBP3B, NBPF12, CIB3, TXK, CEP164, BICRA, ANKLE1, SZT2, KCNK16, GOLGA8G, PTGER1, MT-ND6, ARHGEF18, TMPRSS11B, SYCE1, ZNF479, LILRA6, SCARF2, TBXAS1, CKAP2L, XIRP2, TCAIM, MT-CYB, GRIA1, HMX1, ZFP42, MRPS16, UHMK1, PCDHB8, TTN, TCHH, CNTNAP3B, KLHL34, RASAL2, RELN, ERCC6, ZNF99, CD3E, RFT1, PRAMEF4, HSPB6, AGAP6, NRXN2, CTLA4, LIMK2, ZNF658, TPBGL, RPL3L, LIPF, FOSL1, FAT1, CNTNAP5, H1-2, ZDHHC6, GPSM1, TIMCC, GOLGA8S, OR4F17, DNAH8, NACAD, MYH6, RAB6C, PML, OPN1MW, PRAMEF6, DHRSX, FAM186A, POTEB2, PDE8B, EXOC6B, POTEB, NBPF20, ZFAND3, SYNE2, SLC27A3, ABCB1, JPH4, ADAMTS16

Column: 13058_2022_1540_MOESM4_ESM.xlsx-7A-Table_S7_Comparison_of_the_genes_with_copy_number_alterations_in_COSMIC_Ben-David_et_al_and_this_study
Caption: has improved accuracy in detecting CNVs compared to exome-seq due to its uniform coverage [**4**]  Additional file 4: Table S7. Comparison of the genes with copy number alterations in COSMIC, Ben-David et al and this study
Genes (148): CDC73, MDM2, NR4A3, BRIP1, MAF, SMO, BIRC3, TSC2, SDHA, NTRK2, NTRK3, SMAD2, CBFA2T3, MCL1, B2M, RAD21, CFL1, TAL2, H3-3A, RUNX1T1, HMBS, CDK8, BRAF, GATA4, BCL2L1, MECOM, MEF2B, NBN, SOX9, RHEB, VHL, MRE11, ARID1B, PRKN, ZNF217, RAD51C, FOXO1, NTRK1, SMAD4, GNAS, NRAS, TMPRSS2, TENT5C, PPM1D, AKT1, RUNX1, SPOP, FANCA, WRN, DICER1, ESR1, PRKAR1A, EXT2, MDM4, CXCR4, RAD51, BRCA1, AKT3, BRCA2, TENM3, FLT4, FAH, AXIN2, SETBP1, NKX2-1, TDG, GATA2, KMT2D, CDH1, NCOA3, NPM1, GATA6, FANCD2, RAF1, SLX4, RAD50, ETV4, FGFR2, CDK4, CTCF, PIK3C2B, BUB1B, SUZ12, TLX3, GNAQ, XPC, FANCC, CTNNA1, YAP1, CDKN1B, ERG, PIK3R1, GATA3, FOXA1, TRAF3, SERPINA1, NFKBIA, ZNRF3, FLT1, MAX, ERCC4, BLM, FGFR1, RECQL4, FH, IDH2, FUS, AURKA, FGFR4, MTAP, FLCN, CARD11, NUTM1, SDHD, APC, BCL2, SCAPER, RAD51D, NSD3, ATM, KMT2A, FAT1, CIITA, FLT3, MAP2K4, RAC1, MTOR, ARID2, PTCH1, STAT6, ERBB3, KAT6A, MYC, CBL, NOTCH2, CCND1, CDKN2B, CREBBP, TRIM37, PRKCI, PML, BCL6, PTPRD, CDKN2A, FANCI, DDB2, SMARCA4, CD79B

Column: 13058_2022_1540_MOESM4_ESM.xlsx-7B-84_elements_included_exclusively_in_COSMIC
Genes (73): PRMT6, ATXN7, RPS4Y1, APPBP2, NACA2, TBX4, DOK5, BMP7, BCAS4, SKA2, PFDN4, BCAS3, SRY, RPS6KB1, KDM5D, GABPB1, BCAS1, TSPY1, TBL1Y, TSPY10, LCE3C, USP32, TUBD1, PCDH11Y, ATP8B4, CDY1B, CYP24A1, TSPY3, TMSB4Y, RNFT1, FGF7, HSFY2, PRICKLE2, FAM227B, TBX2, RBMY1D, HDC, RBMY1F, CDY1, RBMY1J, ADAMTS9, NLGN4Y, USP9Y, AMELY, TSPY4, RIPOR3, EIF1AY, EYA2, RBMY1E, ZMYND8, TEX14, CHCT1, GOLGA8A, LCE3B, RPS4Y2, SULF2, NTNG1, INTS2, UTY, VMP1, DTWD1, HEATR6, VCY, HSFY1, PPM1E, VCY1B, SLC27A2, CA4, DDX3Y, PARD6B, TSPY8, ZFY, PSMD6

Column: 13058_2022_1540_MOESM4_ESM.xlsx-7C-322_elements_included_exclusively_in_Todd_Golub
Genes (315): CRTC1, SBDS, RAD54B, SH2B3, BRD4, MPL, CCND3, ATR, FANCL, TRAF7, ARID1A, RPTOR, MAFB, HRAS, MCM8, BMPR1A, CDKN1A, NUP214, H3C3, U2AF1, POLQ, WT1, MLH1, FAN1, TSHR, CIC, PPARG, MUS81, RHOH, ITK, NFE2L2, HOXB13, PIK3CA, DHX8, BRD3, TERT, PPP2R1A, SDHAF2, MGA, KEAP1, CCND2, AXL, RHBDF2, ROS1, ACVR1, RASA1, GREM1, JAK1, TSC1, BOLA2B, USP28, OSMR, AKT2, RBBP8, ERCC5, MAPK1, TCF7L2, CNNM2, LMO1, XRCC2, CCNE1, MAP2K1, ENG, RARA, CHEK2, PMS1, NKX3-1, HABP2, PAXIP1, SDHC, SLC25A13, GEN1, MYBL1, WWTR1, RAD52, GNA11, IKZF1, BARD1, FAM20A, MET, FANCG, FAAP100, RELA, XRCC6, KIT, H3C2, NECTIN4, HFE, FOXL2, NEB, LIG4, KDM5A, FIP1L1, XRCC3, XRCC4, CDK12, GLI1, ERCC3, BIVM, PTK2B, PHF1, SUFU, POLH, ELANE, POLE, CEBPA, ERCC2, DIS3, SF3B1, PBRM1, QKI, CD274, USP8, TNFAIP3, ALG3, TAL1, KCNQ1, TP53BP1, PHOX2B, PRKDC, FAAP24, NFKBIE, PINLYP, NOTCH3, DCLRE1C, DDR2, CRKL, STAT3, NEIL1, CRTC3, TET2, MSH2, RIT1, INSRR, SDHB, XPA, MUTYH, SMARCB1, BAP1, SRP19, EXO1, HELQ, PDCD1LG2, NF1, JAZF1, TEX12, ABCB11, JAK2, DNMT3A, ETV1, CASP8, DDB1, ASXL1, NF2, CUX1, BABAM2, CDK6, CDKN1C, XRCC5, PNKP, BCL2L12, SOS1, GOPC, CSF3R, MFSD11, H3-3B, MYCL, KLC1, MITF, IDH1, BABAM1, LMO2, PTEN, KLF2, DOCK8, XPO1, UBE2T, CTLA4, FANCF, RHOT1, PMS2, TOPBP1, DAXX, CAMK1, ERBB2, LRRFIP2, SLC34A2, ERBB4, TP53, MYCN, KDR, PRDM1, PRF1, ERCC6, MAP3K1, ABL1, KAT6B, MBD4, LSM3, CYLD, FAAP20, XRCC1, NFKBIZ, TET1, EGFR, FSBP, ABRAXAS1, BOLA2, GLI2, EXT1, EZH2, PAX5, MLH3, UROD, MSH6, PALB2, IL7R, MTA1, PRSS1, SMARCE1, YWHAE, CDH4, HNF1A, OGG1, ETV6, MYD88, RIF1, AURKB, CALR, FANCM, REL, RMI2, MYB, POLR1G, NSD1, RNF8, SLX1A, DGKG, CHEK1, MAP2K2, FBXO11, PTPN11, SS18, EP300, KIF1B, ARHGAP35, UIMC1, RINT1, FAS, CHURC1-FNTB, POLB, RPA1, SETD2, NTHL1, ACTA2, VEGFA, ARHGEF12, EME1, FBXW7, IGF1R, ID4, NEIL2, MEN1, CTNNB1, RB1, FGFR3, DMC1, FANCE, NOTCH1, ID3, PIM1, NCOA2, STK11, GBA1, CBLB, NSD2, TSPOAP1, ELOC, CDKN2C, GTPBP2, PTPN14, ALK, PDGFRB, POT1, KLLN, TMEM127, KLF4, ERCC1, NT5C2, JAK3, DIS3L2, SMC3, CBFB, RICTOR, EGLN1, NEIL3, TCF3, ETV5, BCL11B, EPCAM, POLD1, IGF2, PDGFB, CEP128, NAB2, EWSR1, KRAS, EFCAB10, RET, GALNT12, COL7A1, SOX2, NRG1, SLX1B, RHOA

Column: 13058_2022_1540_MOESM4_ESM.xlsx-7D-340_elements_included_exclusively_in_This_Study
Genes (337): GUCY1A2, LPP, ZNF668, MYH9, ZNF703, FADD, SPEG, MSN, BCORL1, BCL2L2, EIF5A2, NACA, ABL2, MRPS31, GOLGA5, GRB2, ACVR2A, PAK6, RBFOX1, TOP1, ADA, TPM3, DDX6, BCL9, TBC1D4, MAP3K3, ZBTB18, RPL22, TLR4, PSMD2, EPPK1, CD70, PAK1, GNA12, PHF6, ARNT, IRF1, CDH10, MAD1L1, FGF14, MAGED1, IKBKE, PICALM, IKBKB, NCOR1, PRDM2, ZFP91, PRRX1, SYNE2, GPC3, SMC2, CD1D, WNT1, ROBO1, ID1, GPHN, GAB2, GPC5, IFT140, SERPINB3, TACC1, TRIM33, RGL1, MUC1, LAMA1, KLF5, POU2AF1, ZC3HAV1, ELF3, FGF3, MAPK8IP3, GSTP1, MAP2K7, PCM1, BAG4, PLCG2, SLC22A2, MIB1, CNTN4, SLC22A1, DTX4, ADGRA2, IRF8, GMIP, MYOC, CRABP2, DDX10, TP53INP1, SHC1, NCAPH2, OGFR, DMD, CLP1, MAFA, IL2RA, TBX22, SOX10, MAP3K13, KIAA1549, SOCS2, NDRG1, PTK2, MAP3K4, FAT3, HLF, RABEP1, PTTG1IP, LASP1, PIK3C3, SETD3, PAK2, LRP1B, UACA, AIP, MYO5B, CREB3L1, ERRFI1, FLG, BPTF, CHD2, MAP3K2, EPHB3, FOLR2, PHGDH, PIK3CD, CHD1L, GAS7, MAPK9, SMYD3, PTGS2, SIN3A, EGR3, OR5L1, TUBB3, CD58, VEZF1, GNA13, TNFRSF11A, FAIM2, PCBP1, MLLT1, DDIT3, PTCH2, RPL5, ZMYM2, RNF43, PROSER1, GJB2, ADGRB1, TGFBR1, MTDH, STK26, IL6R, KLF6, HIF1A, BIRC7, MPHOSPH8, MED13, MSI2, HECW2, CARNS1, CEP57, SMG5, FGF4, PARP1, IL2RB, CLTC, MAPK7, RRM2B, CKS1B, PCDH15, CHD6, TBL1XR1, FBXO31, DCUN1D1, HMCN1, KDSR, LFNG, INSR, EEF1A2, AFDN, SSBP2, ELP2, USP6, SLC45A3, SMYD1, ESR2, YWHAZ, TENM2, PTPRN2, JAG1, SPRED1, TSHZ2, SACK1A, RPS27, NAV3, LRP1, ROBO2, ZNF746, TTLL5, SH3GL1, FLYWCH1, ARFRP1, AR, STK11IP, CNTRL, GRM5, ZMYND11, AJUBA, ACTB, IRS2, CNOT9, RBM28, SSTR1, TP73, IGF2R, WNT10A, TAF15, ZBTB16, MAML1, SHH, MED12, MED12L, CSMD1, STAG1, RSPO2, BOC, ELF4, WWOX, HMGA2, PRELID1, PRSS8, TUSC3, CLASP1, CAMTA1, VDAC2, EXOSC6, SOCS1, ZHX2, SPTBN2, CD36, PRDM9, TRAF5, NFE2L3, HNF1B, PGP, ATF7IP, PRG4, HYDIN, PKHD1L1, AFF4, XBP1, REG4, AMOTL1, RIMS2, STRADA, ATF1, PDE4DIP, FRS2, FOXO4, CABLES1, PAX9, GTSE1, PTK6, RNF20, LCP1, GSTM1, RARB, CYP19A1, CEP43, PTPRO, MLLT6, NGFR, SNX31, KDM6A, APH1A, KLHL6, CSF1, ADNP, CDH20, KDM2A, ANKRD12, ELL, ALG8, CCT6B, MAPK8IP1, BDH1, TNFRSF10A, LTK, PLCG1, HSP90AA1, BRPF1, MALT1, CDKN2AIP, PPP2R2A, FCRL4, FGF19, GRIN2A, MNX1, PRDM16, MACROD2, YWHAB, AMER1, TIAM2, BIRC2, PC, PSMB5, RPN1, MAPK3, SWAP70, EED, SYK, KMT2C, PGR, PRMT5, CDX2, GMPS, PDS5B, SLC31A1, USH2A, ING1, TDRD9, VDR, FHIT, MAP3K14, PAPPA2, TFRC, ATRX, EPHB1, MRAS, TAS2R3, RYR2, LETM2, CHD8, RAB25, TNK2, HDAC7
